Source: Rummagene, which extracts columns of genes from supplementary tables. Genes are given as human symbols even where the study used another organism, and not in the table's order.

Genes (236): ABCC1 ABR ADAM17 ADAM8 ALOX5 ALOX5AP ANXA1 ANXA3 ANXA5 AOAH APAF1 APP ARRB2 AXL BAK1 BCL2L11 BLNK BTK C1QA C1QB C3AR1 C5AR1 C7 CAMP CAPG CASP1 CASP12 CASP4 CCDC88A CCL5 CCR1 CCR2 CCR5 CCRL2 CD14 CD180 CD200 CD22 CD274 CD300A CD36 CD44 CD48 CD63 CD74 CD83 CD84 CD86 CD93 CERK CHI3L1 CLEC4E CLEC5A CLEC9A CNN2 CNR2 COL3A1 CORO1A CORO1C COTL1 CSF1R CSF2RA CSF2RB CSF3R CTSC CTSD CTSG CTSS CXCL10 CXCL14 CXCL16 CXCL9 CXCR4 CYBA CYBB CYSLTR1 DOCK2 DOK3 EGR1 EGR2 ELMO1 ENTPD1 FABP4 FCER1G FCGR1A FCGR3A FERMT3 FES FGR FLT1 FPR1 FSTL1 FYB1 FYN GAB2 GPR65 GPSM3 HCK HLA-DMA HLA-DMB HLA-DQA1 HLA-DRB1 HMOX1 HPGDS IFNGR1 IGF1R IGSF6 IL10RA IL10RB IL17RA IL18RAP IL1A IL1RN IL2RG IL7R INPP5D IRAK3 IRF8 ITGA4 ITGAL ITGAM ITGAX ITGB2 JCHAIN JUNB LAIR1 LAT2 LCP1 LCP2 LGALS1 LRRK2 LSP1 LTF LY75 LY86 MALT1 MAP3K8 MCL1 MFGE8 MGAT5 MMP12 MMP2 MMP9 MPO MSN MSR1 MYC MYO1F MYO5A NCF1 NCF2 NCF4 NCKAP1L NFKBIZ NPY NR4A1 OAS1 P2RX7 P2RY14 P2RY6 PDE4B PDGFRB PF4 PGLYRP1 PIK3CD PIK3CG PLA2G4A PLA2G7 PLAU PLAUR PLCG2 PLXNA1 PPARG PPBP PREX1 PRKCB PRKCD PRKX PRTN3 PSMB8 PTAFR PTPN22 PTPRC PTPRE PYCARD RAB27A RAC2 RGS1 RGS2 RHOG RIPK3 RNASEL S100A8 S100A9 SAA1 SASH3 SELL SELPLG SEMA4D SH2B2 SIGLEC1 SIRPA SIRPB1 SLC11A1 SPI1 SRGN STING1 STK17B SYK TCIRG1 TFPI TGFB1 TGFBR2 THBS1 TIAM1 TIMP1 TIMP2 TLR1 TLR2 TLR4 TLR6 TLR7 TLR8 TNFAIP3 TNFRSF14 TNFRSF1B TNFRSF21 TOP2A TREM2 TREML2 TRPV2 TYROBP VAV1 VAV3 VCAM1 WAS
Column: mmc4.xls-Sheet1-Supplementary_Table_6_List_of_pathway-enriched_genes_after_pathway_analysis_filtered_genes_to_be_used_as_query_signature_in_CMAP_are_shown_in_red
Caption: Supplementary Table 6List of pathway-enriched genes after pathway analysis

Genes (22): ABCC3 ACOT2 ACOT4 ACSL1 ACSM3 APOA4 AQP8 CES1 CPT2 CRAT CYP4A11 DECR1 ECI2 EHHADH EPHX2 FABP2 INSIG2 ME1 MTTP OXSM PCTP ST3GAL5
Column: mmc4.xls-Sheet1-Unnamed_1
Caption: Supplementary Table 6List of pathway-enriched genes after pathway analysis

Genes (20): ACSL1 CAMP CCR2 CD63 CD9 CSF2RB FCGR3A FLOT2 GYG1 IMPA2 LCN2 LTA4H NCF1 NFE2 PGLYRP1 PTAFR PTTG1 PYGL RAB31 SLPI
Column: mmc4.xls-Sheet1-Unnamed_2
Caption: Supplementary Table 6List of pathway-enriched genes after pathway analysis

Genes (52): BCL2 BTLA CCL19 CCL21 CCR7 CD19 CD1D CD3G CD5 CD7 CD72 CD79A CD80 CD86 CIITA CTLA4 CXCL12 CXCL13 CXCR5 ETS1 FLT3LG FYN GRAP2 HLA-DRB1 IKZF3 IL10RA IL21R IL27RA IL2RB ITK KLRK1 LCK LEPR MYH11 NFATC1 NFKB2 PAX5 PDCD1LG2 PECAM1 POU2AF1 PRKCQ RASGRP1 S1PR3 SATB1 SIGLEC10 STAT4 TCF4 TCF7 TNFRSF13C TXNIP VAV2 ZAP70
Column: mmc4.xls-Sheet1-Unnamed_3
Caption: Supplementary Table 6List of pathway-enriched genes after pathway analysis

Paper: PMC3377787
